Gene lists read by software from the paper's tables and supplementary files (Rummagene). Names were converted to human gene symbols, whatever the organism studied; row order is not kept.

Genes (10): AKAP7, ATF7, ATP5MC2, EPB41L2, ESPL1, MAP3K12, NPFF, SP1, SP7, TNFRSF1B
Column: 41398_2021_Article_1471.nxml--Symbol; 41398_2021_1471_MOESM2_ESM.xlsx-Table_S7-Unnamed_3; 41398_2021_1471_MOESM2_ESM.xlsx-Table_S7-Unnamed_12
Caption: Expression quantitative trait loci (eQTL) were performed as part of FUMA**3**  Summary of expression quantitative trait loci (eQTL) analysisTNFRSF1BAKAP7EPB41L2ATF7ATP5G2ESPL1MAP3K12NPFFSP1SP7

Genes (25): AKAP7, ARG1, ATF7, ATP5MC2, CALCOCO1, CIBAR2, CLMB, COX4I1, EMC8, ENPP1, ENPP3, EPB41L2, GINS2, GSE1, L3MBTL3, MAP3K12, MED23, NPFF, SAMD3, SMLR1, STX7, TAAR2, TMEM200A, TMEM244, TNFRSF1B
Column: 41398_2021_1471_MOESM2_ESM.xlsx-Table_S4-Table_S4_List_of_mapped_genes_via_FUMA; 41398_2021_1471_MOESM2_ESM.xlsx-Table_S4-Unnamed_1
Caption: Supplementary Tables

Genes (26): AKAP7, ARG1, ATF7, ATP5MC2, CALCOCO1, CIBAR2, CLMB, COX4I1, EMC8, ENPP1, ENPP3, EPB41L2, FNDC3A, GINS2, GSE1, L3MBTL3, MAP3K12, MED23, NPFF, SAMD3, SMLR1, STX7, TAAR2, TMEM200A, TMEM244, TNFRSF1B
Column: 41398_2021_1471_MOESM2_ESM.xlsx-Table_S4-Unnamed_9
Caption: Supplementary Tables

Genes (794): ACAD10, ACYP2, ADAM28, ADAMTS17, ADAMTS8, ADGRG3, ADRA1B, ADSS1, AFG1L, AGAP1, AGXT2, AIF1L, AIMP2, ALDH2, ALK, ALPK3, ALS2, AMDHD1, ANAPC5, ANGEL2, ANKRD31, ANKRD61, ANKS1B, ANKS4B, ANP32B, ANXA2, AOX1, AP2A2, AP4E1, AP5Z1, APOA4, APOA5, APOL2, APOL6, APPL2, AQP6, ARFGAP3, ARGFX, ARHGAP12, ARHGAP24, ARHGAP31, ARHGAP33, ARHGAP42, ARHGEF15, ARHGEF3, ARMC12, ARMC5, ARRDC3, ARRDC5, ART4, ASAP2, ASB7, ASH2L, ATXN10, ATXN2, B4GALNT3, BAG4, BCDIN3D, BCR, BEAN1, BEST3, BIK, BIN2, BIRC6, BLM, BMP3, BMP8A, BRAP, BRCA2, BRDT, BTC, C10orf67, C11orf91, C12orf60, C17orf75, C2orf69, C2orf72, C6orf163, C7, CA4, CALCOCO1, CALHM4, CALML4, CALML6, CAMK2A, CARD6, CARS2, CBLN2, CBX1, CCDC121, CCDC126, CCDC172, CCDC85C, CCDC92, CCM2L, CCN3, CCR2, CCR9, CCT7, CD40, CD52, CD59, CDC123, CDH17, CDK1, CDK15, CDK5R1, CDKN1A, CEACAM1, CEACAM8, CELF6, CENPS, CENPS-CORT, CEP85, CEP95, CEPT1, CERCAM, CFAP20DC, CFAP299, CFH, CHFR, CHRNA3, CIMAP1B, CIRSR, CKAP2, CLEC9A, CLN6, CLNK, CLOCK, CLUH, COA6, COL4A2, COMMD2, COPZ2, COX20, COX4I2, COX6A2, CPEB2, CPLX1, CPSF4, CRABP1, CREB3, CREBL2, CRMP1, CRNKL1, CSF1R, CTHRC1, CTIF, CTPS1, CTSC, CTTNBP2, CUL9, CXCL17, CXCR6, CYP19A1, DCAF13, DCST2, DCUN1D2, DCUN1D4, DCXR, DDN, DDX20, DDX47, DDX5, DENND2D, DGCR6L, DHRS2, DLGAP2, DLST, DNAI2, DNAJC17, DNPH1, DOCK5, DPH5, DRAM2, DRC11, DTWD1, DYNAP, EAF2, EFCAB12, EFNA1, EFNA2, EIF2AK1, EIF3D, EIF3F, EIF4G1, EIF5AL1, ELMO2, EML1, ENPP1, EP300, EPB41L2, EPCAM, EPDR1, EPHA7, EPHX4, EPS15, ERICH6, ESYT1, ETV7, EVC, EXT1, F10, F7, FABP9, FADD, FAM120A, FAM13C, FAM161B, FAM162B, FAM177A1, FAM221B, FBLL1, FBLN2, FBXO10, FBXO15, FBXO3, FBXO4, FBXW7, FCRL1, FCRL2, FDCSP, FGD2, FGD5, FHOD3, FIP1L1, FKBP1C, FKBP5, FKRP, FMN2, FMO4, FN1, FNDC11, FNDC4, FOXN4, FOXO3, FOXRED2, FRZB, FSAF1, FTCDNL1, FYCO1, FZD8, GABBR2, GABRD, GBP2, GBP4, GBP5, GBP7, GCNT2, GCNT4, GDPD3, GDPD5, GEM, GHR, GJB3, GJB7, GJD4, GMEB2, GOLGA6A, GPI, GPN1, GPR141, GPR20, GPR88, GPRC6A, GPX8, GRAMD2A, GRIK2, GRIN3B, GRIP1, GSTA2, GSTA5, GTSF1, GUCA1C, GUCA2B, GZMA, H2AC1, H2BC1, HBB, HEATR3, HECTD4, HELLS, HELT, HELZ2, HEXA, HHAT, HINT2, HMGCR, HOXA10, HOXC11, HRC, HS2ST1, HS3ST3B1, HSD11B2, HSPA13, HSPA1A, HSPA1B, HSPA1L, HSPBP1, HTRA3, HUNK, IFT22, IFT43, IGF1R, IGLL1, IL12RB1, IL17B, IL2, IL33, IL34, IMPG2, ING1, INKA2, IPCEF1, IQCN, ISLR2, ISOC1, ITGAL, ITPRID1, ITPRIPL2, JUND, JUP, KBTBD6, KBTBD7, KCNC3, KCND3, KCNH3, KCNIP1, KCNJ6, KCNS3, KCNT2, KCTD18, KCTD20, KCTD5, KDM1B, KIAA1671, KIF5B, KIR2DL1, KIR2DL3, KIR2DL4, KLF5, KLHL31, KLHL32, KLRD1, KMO, KMT2D, KRT72, KRT73, KRT74, KRT80, KRTAP13-3, KRTAP13-4, KRTAP15-1, KRTAP19-1, KRTAP19-2, KRTAP19-3, KRTAP19-5, KRTAP5-11, KRTAP8-1, KSR1, L3MBTL2, LAMA1, LCE1B, LCE1C, LCE1D, LCLAT1, LGALSL, LHX4, LIN7C, LIPE, LIPF, LMBR1, LNX1, LOXL1, LPO, LRRC45, LRRC66, LRRC69, LSM1, LSM2, LSP1, LYLDT1, LYPD2, LYPD6B, LZTFL1, MAB21L2, MACF1, MANBA, MAP2K4, MAPK14, MAPK3, MAPK4, MAPKAPK5, MC3R, METTL4, MGP, MILR1, MISP, MKLN1, MLXIPL, MME, MMS22L, MPDZ, MPLKIP, MPRIP, MRGPRE, MRGPRX2, MRNIP, MTRF1, MYO10, MYO1D, MYO9A, NAA20, NAA25, NAGPA, NAMPT, NANS, NAXD, NDC80, NDUFAF6, NENF, NFE2L1, NFKB1, NGLY1, NIFK, NIM1K, NIN, NKX2-8, NKX3-2, NLRP8, NME1, NME1-NME2, NME2, NME8, NOSIP, NPC1L1, NPR2, NPS, NPTN, NR2E1, NRF1, NRG2, NRTN, NRXN1, NUDCD3, NUF2, NUP214, NUP50, NUTM2F, OAZ2, OCM, ODAM, ODF4, ONECUT3, OR10P1, OR1K1, OR2A25, OR2A5, OR2D3, OR51D1, OR52H1, OR52L1, OR56A4, OR5C1, OR5M1, OR5M11, OR6C6, OR6C74, OR9G1, OR9G4, OXSM, P2RX1, PAPPA, PARD3, PARP6, PAX1, PCGF3, PCP4, PDCD2L, PDCD5, PDCL, PDE4DIP, PDGFRB, PEBP4, PGA3, PGLYRP2, PHB1, PIAS1, PIPOX, PJA2, PKP1, PLA2G2C, PLD6, PMAIP1, PMP2, PNLIP, PNO1, PNPLA1, POGLUT1, POLE4, POLG2, POLR3K, PON2, PON3, PPEF2, PPFIA2, PPFIA3, PPM1A, PPM1H, PPP1R12C, PPP1R14D, PPP2R2B, PPP4C, PPP6R1, PRADC1, PRAME, PRDX2, PRDX6, PRKAA1, PRKAG1, PRKCI, PRM1, PROP1, PROSER3, PROX2, PRPF18, PRPF19, PRPF39, PRR12, PRR27, PRRG2, PSMD11, PSMD2, PTAR1, PTCD3, PTCHD4, PTF1A, PTGFRN, PTGR2, PTGS1, PTPN11, PXT1, RAC3, RADIL, RARS1, RBBP6, RBM34, RBM44, RBMS1, RC3H1, RERGL, RFX6, RGMA, RGS7BP, RHBDL3, RHEBL1, RHOBTB2, RHPN2, RIMOC1, RMI2, RNF187, RNFT2, RPH3A, RPL10L, RPL18A, RPL37, RPL41, RPL6, RPLP0, RPS6KL1, RSAD2, RSL24D1, RSRC1, RTCB, RTN4R, RUBCNL, RUNX1, RUNX1T1, RXRA, SAA1, SAP30, SCFD2, SCMH1, SCN3B, SCNN1A, SCRG1, SCYL1, SELENOF, SENP8, SEPHS2, SERPINA3, SERPINC1, SEZ6, SFRP4, SFSWAP, SFXN2, SGCB, SGCE, SGO2, SGPP1, SGSM2, SH2B3, SH3BGRL3, SH3BP4, SH3GLB1, SH3RF1, SHOX2, SIVA1, SLC10A1, SLC13A5, SLC15A3, SLC17A4, SLC18B1, SLC1A5, SLC22A17, SLC23A2, SLC25A15, SLC25A32, SLC26A8, SLC2A11, SLC30A7, SLC35H1, SLC52A3, SLC5A2, SLC5A8, SLC67A2, SLC6A7, SLC71A2, SLFN12L, SLFNL1, SMCHD1, SMCO2, SMIM8, SMLR1, SMYD2, SMYD5, SNRPA1, SNRPN, SNTG1, SNX11, SNX3, SORL1, SPAG8, SPART, SPATA31H1, SPATS2L, SPIN1, SPPL2A, SPRED2, SPSB4, SQSTM1, SRF, SRSF3, SSTR2, ST8SIA5, STAR, STAT6, STK38, STPG4, STRN, SUGCT, SVOPL, SYCP1, SYDE1, SYN3, SYT10, TAAR6, TAAR8, TACR1, TAFA1, TAS2R16, TBC1D12, TBC1D9, TBC1D9B, TBX20, TBX6, TENT2, TES, TEX261, TEX36, TFCP2L1, TGFB1I1, TGFB3, TGFBR3, THEM4, THSD1, TIMMDC1, TIMP3, TIMP4, TIPE3, TLE2, TLR2, TLR6, TMEM109, TMEM116, TMEM126B, TMEM150B, TMEM178B, TMEM198, TMEM202, TMEM259, TMEM37, TMEM39A, TMEM52, TMEM8B, TMEM92, TMIE, TMOD1, TMPPE, TNFAIP3, TNFRSF11B, TNFRSF1B, TNFSF4, TNNT1, TOMM20, TOMM5, TPD52L2, TRA2B, TRAFD1, TRAPPC8, TRHDE, TRIM14, TRIM38, TRIM45, TRIM55, TRIP11, TRIQK, TRPA1, TRPM1, TRPM3, TSHB, TSHR, TTF2, TTLL6, TWF1, TYMP, TYW1, UBE3C, UBXN11, UNC13B, USP38, USP50, UTP25, VNN2, VPS36, VWC2, WAC, WBP1L, WBP4, WDR53, WDTC1, XKR4, XYLT1, YES1, YIPF5, YPEL3, ZBTB35, ZBTB37, ZBTB7B, ZC3H10, ZC3H12D, ZFR, ZFYVE19, ZHX1, ZMIZ2, ZNF138, ZNF141, ZNF169, ZNF177, ZNF207, ZNF211, ZNF215, ZNF266, ZNF283, ZNF398, ZNF404, ZNF410, ZNF45, ZNF467, ZNF484, ZNF497, ZNF512, ZNF559, ZNF559-ZNF177, ZNF564, ZNF623, ZNF664, ZNF699, ZNF716, ZNF721, ZNF792, ZNF808, ZNF843, ZPBP
Column: 41398_2021_1471_MOESM2_ESM.xlsx-Table_S5-Table_S5_MAGMA_gene-based_analysis
Caption: Supplementary Tables

Genes (806): ACAD10, ACYP2, ADAM28, ADAMTS17, ADAMTS8, ADGRG3, ADRA1B, ADSS1, AFG1L, AGAP1, AGXT2, AIF1L, AIMP2, ALDH2, ALK, ALPK3, ALS2, AMDHD1, ANAPC5, ANGEL2, ANKRD18A, ANKRD31, ANKRD61, ANKS1B, ANKS4B, ANP32B, ANXA2, AOX1, AP2A2, AP4E1, AP5Z1, APOA4, APOA5, APOL2, APOL6, APPL2, AQP6, ARFGAP3, ARGFX, ARHGAP12, ARHGAP24, ARHGAP31, ARHGAP33, ARHGAP42, ARHGEF15, ARHGEF3, ARMC12, ARMC5, ARRDC3, ARRDC5, ART4, ASAP2, ASB7, ASH2L, ATXN10, ATXN2, B4GALNT3, BAG4, BCDIN3D, BCR, BEAN1, BEST3, BIK, BIN2, BIRC6, BLM, BMP3, BMP8A, BRAP, BRCA2, BRDT, BTC, C10orf67, C11orf91, C12orf60, C17orf75, C2orf69, C2orf72, C6orf163, C7, CA4, CALCOCO1, CALHM4, CALML4, CALML6, CAMK2A, CARD6, CARS2, CBLN2, CBX1, CCDC121, CCDC126, CCDC172, CCDC85C, CCDC92, CCL3, CCL4, CCM2L, CCR2, CCR9, CCT7, CD40, CD52, CD59, CDC123, CDH17, CDK1, CDK15, CDK5R1, CDKN1A, CEACAM1, CEACAM8, CELF6, CENPS-CORT, CEP85, CEP95, CEPT1, CERCAM, CFAP20DC, CFAP299, CFH, CHFR, CHRNA3, CIMAP1B, CIRSR, CKAP2, CLEC9A, CLN6, CLNK, CLOCK, CLUH, COA6, COL4A2, COMMD2, COPZ2, COX20, COX4I2, COX6A2, CPEB2, CPLX1, CPSF4, CRABP1, CREB3, CREBL2, CRMP1, CRNKL1, CSF1R, CTHRC1, CTIF, CTPS1, CTSC, CTTNBP2, CUL9, CXCL17, CXCR6, CYP19A1, DCAF13, DCST2, DCUN1D2, DCUN1D4, DCXR, DDN, DDX20, DDX47, DDX5, DDX52, DENND2D, DGCR6L, DHRS2, DLGAP2, DLST, DNAI2, DNAJC17, DNPH1, DOCK5, DPH5, DRAM2, DRC11, DTWD1, DUSP14, DYNAP, EAF2, EFCAB12, EFNA1, EFNA2, EIF2AK1, EIF3D, EIF3F, EIF4G1, EIF5AL1, ELMO2, EML1, ENPP1, EP300, EPB41L2, EPCAM, EPDR1, EPHA7, EPHX4, EPS15, ERICH6, ESYT1, ETV7, EVC, EXT1, F10, F7, FABP9, FADD, FAM120A, FAM13C, FAM161B, FAM162B, FAM177A1, FAM221B, FBLL1, FBLN2, FBXO10, FBXO15, FBXO3, FBXO4, FBXW7, FCRL1, FCRL2, FDCSP, FGD2, FGD5, FHOD3, FIP1L1, FKBP1C, FKBP5, FKRP, FMN2, FMO4, FN1, FNDC11, FNDC4, FOXN4, FOXO3, FOXRED2, FRZB, FSAF1, FTCDNL1, FYCO1, FZD8, GABBR2, GABRD, GBP2, GBP4, GBP5, GBP7, GCNT2, GCNT4, GDPD3, GDPD5, GEM, GHR, GJB3, GJB7, GJD4, GMEB2, GOLGA6A, GPI, GPIHBP1, GPN1, GPR141, GPR20, GPR88, GPRC6A, GPX8, GRAMD2A, GRIK2, GRIN3B, GRIP1, GSTA2, GSTA5, GTSF1, GUCA1C, GUCA2B, GZMA, H2AC1, H2BC1, HBB, HEATR3, HECTD4, HELLS, HELT, HELZ2, HEXA, HHAT, HINT2, HMGCR, HOXA10, HOXC11, HRC, HS2ST1, HS3ST3B1, HSD11B2, HSPA13, HSPA1A, HSPA1B, HSPA1L, HSPBP1, HTRA3, HUNK, IFT22, IFT43, IGF1R, IGLL1, IL12RB1, IL17B, IL2, IL33, IL34, IMPG2, ING1, INKA2, IPCEF1, IQCN, ISLR2, ISOC1, ITGAL, ITPRID1, ITPRIPL2, JUND, JUP, KBTBD6, KBTBD7, KCNC3, KCND3, KCNH3, KCNIP1, KCNJ6, KCNS3, KCNT2, KCTD18, KCTD20, KCTD5, KDM1B, KIAA1671, KIF5B, KIR2DL1, KIR2DL3, KIR2DL4, KLF5, KLHL31, KLHL32, KLRD1, KMO, KMT2D, KRT72, KRT73, KRT74, KRT80, KRTAP13-3, KRTAP13-4, KRTAP15-1, KRTAP19-1, KRTAP19-2, KRTAP19-3, KRTAP19-5, KRTAP5-11, KRTAP8-1, KSR1, L3MBTL2, LAMA1, LCE1B, LCE1C, LCE1D, LCLAT1, LGALSL, LHX4, LIN7C, LIPE, LIPF, LMBR1, LNX1, LOXL1, LPO, LRRC45, LRRC66, LRRC69, LSM1, LSM2, LSP1, LYLDT1, LYPD2, LYPD6B, LYPD8, LZTFL1, MAB21L2, MACF1, MANBA, MAP2K4, MAPK14, MAPK3, MAPK4, MAPKAPK5, MC3R, METTL4, MGP, MILR1, MISP, MKLN1, MLXIPL, MME, MMS22L, MPDZ, MPLKIP, MPRIP, MRGPRE, MRGPRX2, MRNIP, MTRF1, MYO10, MYO1D, MYO9A, NAA20, NAA25, NAGPA, NAMPT, NANS, NAXD, NDC80, NDUFAF6, NENF, NFE2L1, NFKB1, NGLY1, NIFK, NIM1K, NIN, NKX2-8, NKX3-2, NLRP8, NME1, NME1-NME2, NME2, NME8, NOSIP, NOX5, NPC1L1, NPR2, NPS, NPTN, NR2E1, NRF1, NRG2, NRTN, NRXN1, NUDCD3, NUF2, NUP214, NUP50, NUTM2F, OAZ2, OCM, ODAM, ODF4, ONECUT3, OR10P1, OR1K1, OR2A25, OR2A5, OR2D3, OR51B2, OR51D1, OR52H1, OR52L1, OR56A4, OR5C1, OR5M1, OR5M11, OR6C6, OR6C74, OR9G1, OR9G4, OXSM, P2RX1, PAPPA, PARD3, PARP6, PAX1, PCGF3, PCP4, PDCD2L, PDCD5, PDCL, PDE4DIP, PDGFRB, PEBP4, PGA3, PGLYRP2, PHB1, PIAS1, PIPOX, PJA2, PKP1, PLA2G2C, PLD6, PMAIP1, PMP2, PNLIP, PNO1, PNPLA1, POGLUT1, POLE4, POLG2, POLR3K, PON2, PON3, PPEF2, PPFIA2, PPFIA3, PPM1A, PPM1H, PPP1R12C, PPP1R14D, PPP2R2B, PPP4C, PPP4R3B, PPP6R1, PRADC1, PRAME, PRDX2, PRDX6, PRKAA1, PRKAG1, PRKCI, PRM1, PROP1, PROSER3, PROX2, PRPF18, PRPF19, PRPF39, PRR12, PRR27, PRR33, PRRG2, PSMD11, PSMD2, PTAR1, PTCD3, PTCHD4, PTF1A, PTGFRN, PTGR2, PTGS1, PTPN11, PXT1, RAC3, RADIL, RARS1, RBBP6, RBM34, RBM44, RBMS1, RBP3, RC3H1, RERGL, RFX6, RGMA, RGS7BP, RHBDL3, RHEBL1, RHOBTB2, RHPN2, RIMOC1, RMI2, RNF187, RNFT2, RPH3A, RPL10L, RPL18A, RPL37, RPL41, RPL6, RPLP0, RPS6KL1, RSAD2, RSL24D1, RSRC1, RTCB, RTN4R, RUBCNL, RUNX1, RUNX1T1, RXRA, SAA1, SAP30, SCFD2, SCMH1, SCN3B, SCNN1A, SCO2, SCRG1, SCYL1, SENP8, SEPHS2, SERPINA3, SERPINC1, SEZ6, SFRP4, SFSWAP, SFXN2, SGCB, SGCE, SGO2, SGPP1, SGSM2, SH2B3, SH3BGRL3, SH3BP4, SH3GLB1, SH3RF1, SHOX2, SIVA1, SLC10A1, SLC13A5, SLC15A3, SLC17A4, SLC18B1, SLC1A5, SLC22A17, SLC23A2, SLC25A15, SLC25A32, SLC26A8, SLC2A11, SLC30A7, SLC35H1, SLC52A3, SLC5A2, SLC5A8, SLC67A2, SLC6A7, SLC71A2, SLFN12L, SLFNL1, SMCHD1, SMCO2, SMIM8, SMLR1, SMYD2, SMYD5, SNRPA1, SNRPN, SNTG1, SNX11, SNX3, SORL1, SPAG8, SPART, SPATA31H1, SPATS2L, SPIN1, SPPL2A, SPRED2, SPSB4, SQSTM1, SRF, SRSF3, SSTR2, ST8SIA5, STAR, STAT6, STK38, STPG4, STRN, SUGCT, SVOPL, SYCP1, SYDE1, SYN3, SYNRG, SYT10, TAAR6, TAAR8, TACR1, TAFA1, TAS2R16, TBC1D12, TBC1D9, TBC1D9B, TBX20, TBX6, TENT2, TES, TEX261, TEX36, TFCP2L1, TGFB1I1, TGFB3, TGFBR3, THEM4, THSD1, TIMMDC1, TIMP3, TIMP4, TIPE3, TLE2, TLR2, TLR6, TMEM109, TMEM116, TMEM126B, TMEM150B, TMEM178B, TMEM198, TMEM202, TMEM259, TMEM37, TMEM39A, TMEM52, TMEM8B, TMEM92, TMIE, TMOD1, TMPPE, TNFAIP3, TNFRSF11B, TNFRSF1B, TNFSF4, TNNT1, TOMM20, TOMM5, TPD52L2, TRA2B, TRAFD1, TRAPPC8, TRHDE, TRIM14, TRIM38, TRIM45, TRIM55, TRIP11, TRIQK, TRPA1, TRPM1, TRPM3, TSHB, TSHR, TTF2, TTLL6, TWF1, TYMP, TYW1, UBE3C, UBXN11, UNC13B, USP38, USP50, UTP25, VNN2, VPS36, VWC2, WAC, WBP1L, WBP4, WDR53, WDTC1, XKR4, XYLT1, YES1, YIPF5, YPEL3, ZBTB35, ZBTB37, ZBTB7B, ZC3H10, ZC3H12D, ZFR, ZFYVE19, ZHX1, ZMIZ2, ZNF138, ZNF141, ZNF169, ZNF177, ZNF207, ZNF211, ZNF215, ZNF266, ZNF283, ZNF398, ZNF404, ZNF410, ZNF45, ZNF467, ZNF484, ZNF488, ZNF497, ZNF512, ZNF559, ZNF559-ZNF177, ZNF564, ZNF623, ZNF664, ZNF699, ZNF716, ZNF721, ZNF792, ZNF808, ZNF843, ZPBP
Column: 41398_2021_1471_MOESM2_ESM.xlsx-Table_S5-Unnamed_9
Caption: Supplementary Tables

Genes (103): ABCA3, ADA2, AMDHD1, ANXA2R, AP4E1, APCDD1, ASPA, ATP1A1, ATP2A3, BEST3, BHLHE23, BHLHE40, BLM, C8B, CAD, CARS2, CBLN4, CCDC169, CD59, CEP44, CEPT1, CHI3L2, CLEC18C, CNPY2, CTNND2, CTTNBP2, DCTN1, DENND2D, DGKA, DNPH1, DOCK9, DRAM2, DUOXA1, DYNC2LI1, EPB41L2, EPC1, EPCAM, FAM13C, FBXL20, FMO1, FMO4, GBP5, GLDN, GMEB2, HECTD4, HEXA, HNRNPK, HUNK, INSR, LNX1, LRRC39, LRRK1, MAPK3, MAPKAPK5, MCF2L, MLXIPL, MOSPD3, NFXL1, NOC4L, NUDCD3, P2RX1, PARP6, PEAR1, PLCB2, PLGLB1, POLR1E, PRRC2C, PRRT2, PRSS36, RAI14, REG1B, REG3A, REP15, SDF2, SEPHS2, SH3BP5L, SLC25A15, SLC61A1, SOST, SP7, SSR2, STRN4, STX10, TAF1C, TAMM41, THBS3, TICAM2, TIPE3, TMEM220, TMOD1, TRAPPC3L, TRIM32, TTF2, TYW1, UBIAD1, WDFY3, YAF2, ZMIZ2, ZNF117, ZNF404, ZNF510, ZNF623, ZNF808
Column: 41398_2021_1471_MOESM2_ESM.xlsx-Table_S8-Unnamed_1
Caption: Supplementary Tables

Genes (12): CNR1, CYP17A1, CYP1A2, DPP6, DRD1, GRIN2A, GRIN2B, HSPG2, HTR2A, PIP4K2A, SLC18A2, SLC6A11
Column: 41398_2021_1471_MOESM2_ESM.xlsx-Table_S10-Unnamed_3
Caption: Supplementary Tables

Paper: PMC8187404
